Paper: PMC4831167
Source: Rummagene, which extracts columns of genes from supplementary tables. Genes are given as human symbols even where the study used another organism, and not in the table's order.

Column: 12864_2016_2601_MOESM1_ESM.docx-0-Gene_name
Genes (197): ACO1 ACSBG1 ADAMTS17 ADAMTSL5 ADORA3 ADRA1A ALDH1A3 AMPD1 ANXA4 AP1M1 AP4B1 APBA2 APC2 APTX ARMC6 ARRDC2 ASB7 ATP5PB BCAS2 BCL2L15 BNIP2 BORCS8 C19orf25 C19orf44 C1orf74 C6orf132 CA12 CALR3 CAMK1G CAPZA1 CERS1 CERS3 CHERP CHKA CHRNA3 CHRNA5 CHRNB4 CIB2 CIB3 COMP COPE CORO2A CPAMD8 CRLF1 CRTC1 CSDE1 CTTNBP2NL DAPK2 DAZAP1 DCLRE1B DDX20 DDX49 DENND2C DGKQ DIRAS1 DNAJA1 DNAJA4 DPP9 ELL ELP1 ENTREP2 EPS15L1 F2RL3 FAN1 FBXL22 FEM1A FKBP8 FOXB1 FOXE3 G0S2 GAMT GATAD2A GCNT3 GTF2A2 GUCA1A GUCA1B GZMM HAPLN4 HAUS8 HEMGN HERC1 HIPK1 HOMER3 HYKK ICE2 IDH3A IFI30 IGF1 IL12RB1 INKA2 IREB2 IRF6 KCND3 KDM4B KIAA1328 KLF13 KLF2 KXD1 LACTB LAMB3 LARP6 LINS1 LRIG2 LRRC28 LRRC49 LRRK1 LRRTM4 LSM4 LYSMD4 MAGI3 MAP1S MAPDA MAST3 MAU2 MCEE MED16 MEF2A MOV10 MPHOSPH10 MPV17L2 MTMR10 MYO9B NCBP1 NDUFS7 NGF NR2C2AP OLFML3 OTUD7A PCSK4 PDE4C PEX11G PGPEP1 PHTF1 PPM1J PSMA4 PTPN22 PTPRS R3HDM4 RAB8A RAB8B RAP1A RFXANK RHOC RPS15 RSBN1 SAXO5 SGTA SIKE1 SIN3B SKIC8 SLC16A1 SLC25A42 SLC35E1 SLC39A3 SMU1 SPINK4 ST7L SUGP1 SUGP2 SYCP1 SYNM SYT6 TARS3 TBC1D2 TBC1D2B TDRD7 TGFA THOP1 THSD4 TICAM1 TIPE1 TJP1 TLN2 TM2D3 TM6SF2 TMEM161A TMEM38A TMEM59L TMOD1 TPGS2 TPM1 TPM4 TRAF3IP3 TRIM33 TRPM1 TSHB TSPAN2 TSTD2 UBE2Q2 UHRF1 UPF1 USE1 USP3 VPS13C WDR77 WNT2B XPA
